Gene lists read by software from the paper's tables and supplementary files (Rummagene). Names were converted to human gene symbols, whatever the organism studied; row order is not kept.

Genes (124): FUBP3 GLRX5 GAPVD1 GEMIN5 FSCN2 GDPD2 GID4 FZD2 FSD1 GAGE12G GAGE12D GLE1 GIP GABRG3 GLIS3 GALR2 GHR GJB6 GALK1 GDF6 GID8 G3BP2 GFM2 GJD4 G6PD FYCO1 GLG1 GEN1 GH2 GABRB3 GBA3 GDA GEMIN7 GLI4 GHITM GABRR3 GLRA3 GCNT2 GHDC GHRH GDF1 GCLC GIPC2 FRYL GALM GAGE12C FXYD5 GALNT2 GALNT12 GALNTL5 GABPA GJB1 GAGE12F FZD5 GIN1 GCC1 GALNT14 FZD1 GDF5 POFUT4 GIPR GJB2 GAGE12B G6PC3 FSTL5 GCKR GAGE12E GIT2 GCSAML FUT6 GATM GFOD1 GDI2 GCK GFRAL GDF10 GJA5 GIGYF2 POFUT3 GAL3ST2 GIGYF1 GCC2 FUCA1 GLOD4 GDPD3 GALNT18 GLRA1 GFPT2 GFM1 GJB3 GK GCNT4 GARNL3 GAB2 GGT1 FZD10 GALNS GALNT4 GCLM FUT3 GALC GAB1 GAB4 GADD45A GABBR1 GAGE10 GINM1 FZD4 GAREM1 FYN GATA4 FXYD6 G2E3 GDF7 GIMAP6 GCNA GINS1 GFOD2 GLCE GGN GGACT GALK2 G6PC1 GABRQ
Column: 41419_2024_6896_MOESM6_ESM.pdf-38-FRY

Genes (128): GREM2 GPR137B GTPBP10 GPC1 GNG7 GRAMD1B GNG12 GRIN3B GNAS GPC2 GPR142 GMPPA GRIN2D GTF2E2 GPD1L GOLGA4 GSDMB GSG1 GREB1L GOLGA6A GPR108 GNB1L GNMT GOLGA3 GPKOW GLYR1 GXYLT1 GPANK1 GNRH2 GOLGA8B GUCY2D GNG13 GOLGB1 GPR137 GPRASP2 GUF1 GRSF1 GOLGA6C GNRH1 GMPR2 GOLT1A GPS2 GRHPR GNA14 GTF2I GPR153 GLYATL1 GPRC5A GPALPP1 GUCA1A GPR45 GTF2H4 GRK7 GTPBP3 GNB5 GPC6 GPR173 GPR160 GOLGA7 GNL3L GUCY1A2 GPR63 GTPBP2 GOLIM4 GPN3 GLYAT GPR149 GPSM1 GNE GPATCH3 GYPA GPSM2 GRM4 GNB1 GP1BB GLUD2 GUCY2F GLUD1 GOT1 GUCA1B GPHN GTF3A GSK3B GSDME GNG10 GPR32 GPR84 GRAMD1A GPR68 GNL1 GNG3 GOLGA6L1 GRIK4 GTSE1 GPR137C GYG2 GTF2B GNB3 GNA11 GOLGA8A GUCY1A1 GPR83 GOLGA6L9 GTF3C4 GPRIN1 GOLGA6L2 GNAQ GON7 GTPBP8 GOLPH3L GPX1 GPR19 GRAMD2B GREM1 GPR78 GMPPB GNL3 GOSR1 GOLGA6L7 GRB10 GOLGA5 GRAMD1C GPR107 GPRC5B GPR162 GPBP1 GPR25 GPR61
Column: 41419_2024_6896_MOESM6_ESM.pdf-39-GLT6D1

Genes (98): HMGA1 HMGN3 HNF1A HIRIP3 HMG20A HMBS HERPUD2 H2AZ2 HMCN1 HDAC10 HABP4 HEATR9 HERC3 HDAC5 H2AC15 H2BW1 HNMT HEXD HERC2 HNRNPK HAUS2 HIPK2 HHAT HGF HCST HDHD2 HEATR5A HADHA HMGA2 HGH1 HEG1 HBS1L HBP1 HAO2 HASPIN HEPACAM HECA HMGCLL1 HLA-E HELQ HAPLN3 HADHB HMGCS2 HEPH HERPUD1 HMGCR H3C13 HMGN1 H2BC9 HEPN1 HBQ1 HAUS8 HNRNPH2 HAUS4 HIGD2B H2AC4 HLF HMGCL HIP1 H2AC20 HERC1 HMMR HMGCS1 HAMP HMGB2 H3C2 HMSD HJURP HEATR5B HK3 HM13 HNRNPA0 HCFC2 HESX1 H3C12 H2AC16 H2AX HAVCR1 HCN4 HIKESHI HIPK3 HINT3 HNRNPAB HHIPL2 HACD1 HHLA2 H1-5 HADH H2AC14 HIBCH HECW2 HES7 HNRNPF HAUS5 H2BC18 HECTD1 H3C4 HIVEP1
Column: 41419_2024_6896_MOESM6_ESM.pdf-40-H2AFB2

Genes (96): HOXD1 HSD17B3 HYAL1 HOXC4 ICAM5 IFI16 IFT88 HSPA4L IGFL3 HOOK1 HS3ST3A1 IGF2BP2 HUWE1 HTR1D HSPG2 HPDL IGF2BP3 IBSP HUNK HS1BP3 HTRA2 HRH2 IARS1 IFNLR1 IDUA HSPA12B HYPK HSPBAP1 HOXD8 IFI30 IFIT5 IGFL2 IGF1R IGFN1 IDH3A HNRNPUL2 ICE1 HOXC10 HPX HOMEZ CILK1 IGHMBP2 IGF2R HTR3A IGFBP1 HSD17B12 IGIP IFT57 HUS1B HSPA1L HOXA13 HTT IFNB1 HTATSF1 HSD17B4 IBA57 HOXD3 HNRNPM IGL HOXA1 HS2ST1 HOXB9 HSD17B8 IFIT1 HOXA2 HOXC11 HSH2D IARS2 HORMAD1 IDI1 IFT27 HNRNPLL IGDCC4 HSD11B1 IGFL4 IFFO1 IFNL3 IFT20 IDNK H2AP HSDL1 IFITM2 IFNAR1 HSF1 IGFLR1 IGBP1 IFIH1 HOXB13 ICAM4 HOXA3 IFNE HSDL2 HNRNPU HSPA6 HTR2C HPR
Column: 41419_2024_6896_MOESM6_ESM.pdf-41-HNRNPKP5

Genes (129): JADE2 INSYN2B IRF5 ISCA1 JTB ITGB1 ITGAE IL4I1 ITM2B ITIH4 IYD IPO8 KANSL3 ILDR2 INSR IL27 IMMT ISX IMMP2L KAT14 IGSF3 IQGAP3 IQUB ITSN2 INHBC IQGAP1 INTS5 IGSF23 INIP JAM2 IRF2BP2 JOSD2 ITIH6 IQSEC3 KANSL1L JADE1 IREB2 ITGA9 IMPDH1 JUP IL6R IZUMO4 ILK INPP5A INTS12 IRF6 IRGM ITGA1 CRPPA ITPRIP IP6K1 INSL3 INTS14 IL15RA INO80 JPH3 ITGA8 IZUMO3 INTS6L ITCH JSRP1 IL20RB JKAMP KLHL27 IMPACT ISCA2 INPP4B JADE3 ITGB1BP2 INAFM1 IQGAP2 IL2RA ITPKB JPH4 JAK1 IKZF5 IRAK3 IRF7 JMJD1C IQSEC1 ISL2 ITPA IL36G INVS IPPK INAFM2 INPP5K JPT1 IPO5 IKBKE IL17RD IRF3 IL4 IL23A ITGA2B INPP5F IGLL1 IQCF1 IPO11 ISL1 INTS3 IL22 JCAD ISG15 IZUMO2 JAK3 IL34 INHBE ITPKA IL6 INAVA IGLL5 IMPA2 ITGA6 ITGA2 KANK3 IL36B HACL2 KALRN ITFG1 IRF9 INTS2 IL6ST KAT2A ISLR ITPRID2 INTS8 IVNS1ABP ISOC1
Column: 41419_2024_6896_MOESM6_ESM.pdf-42-IGLCOR22-

Genes (145): KAZN KIF18B KDSR KLHL8 KIF1C KDR KLF6 KHDRBS3 KIF4A KLHL33 KCNJ16 KCNC1 KCNV2 KLF17 KLHL15 KLK14 KLF11 KHDRBS2 KLF12 KLF4 KLF2 KATNA1 KCNS1 ELAPOR1 KATNAL1 KIF1B KCTD13 KIAA1614 KLF3 KHK KLK11 KIAA1549 KIF16B KCND2 KCNG1 KCNH5 KIAA1958 KIF20A KIDINS220 KIF18A KATNB1 KIF14 CRACDL KLLN KCNIP3 KIF23 KHDC3L KBTBD6 KIAA0232 KLHL12 KIF13B KCTD18 KLHL22 KCNA7 KCNQ4 KAT7 KHDRBS1 KBTBD4 KIFBP KCNAB1 KBTBD7 KIAA1143 KLK13 DENND11 KIF13A KIAA0586 KIF5A KCNE5 KAT5 KDF1 KCNH3 KLHL5 KLHL20 KDM1B KIR2DL4 KCNN4 KAT6A KCNT2 KLHL17 KLHL36 KCNK17 KIAA2012 KCNK5 KLHL32 KCNMA1 KIAA1217 KCTD16 KCTD9 KLHL7 KCTD20 KIAA1191 KL KIAA0825 KDELR3 KCNJ15 KCNAB3 KCNN3 KDM5B KLHDC2 KITLG KCNIP2 KCTD17 KIAA0319L KLHL11 KLF9 KLK8 KCNJ14 KLK10 KCTD14 KLHL28 KLF13 KHDC4 KIFAP3 KAT6B KLHDC7B KIF11 KIF15 KHDC1 KIAA1671 BLTP1 KCND1 KLK12 KIFC1 KLC4 GARRE1 KCNJ6 KLF7 KIF21A KIF3B KLHL9 KCNMB3 KCNT1 KCNA6 KIF26A KIRREL2 KIF2C KBTBD3 KIRREL3 KLHL26 PRORP KISS1 KDM3B KIFC2 KCNH1 KCNE2
Column: 41419_2024_6896_MOESM6_ESM.pdf-43-KAT2B

Genes (104): KRT1 KRTAP16-1 KSR1 LGALS14 L1CAM LBX1 LGR4 KRTCAP2 KRT38 LCE3A LDLRAD4 KPNA2 KREMEN1 LEPROTL1 LAMP1 KYAT3 LGALS3BP LHFPL5 L2HGDH KRTAP10-1 KRTAP4-8 LAMB2 KREMEN2 LANCL1 LARS2 LIN54 LBX2 LATS2 KRT10 KRT16 LILRA4 LHB KRT39 KMT2A LENG8 KMT5A LDAH LAIR2 KLRC4 KRT6A LIN7C LIN7A LHX2 KPNA7 LIFR KTN1 LEMD1 LAT KNTC1 LHX3 KRTAP1-1 KRT26 KRT5 KNL1 KNSTRN KRT75 LIN52 LACC1 KPNA6 LBHD1 KRT15 KMT5C LEO1 KLRK1 LGALS1 KRTAP2-3 LEMD3 LAGE3 L3MBTL1 KPTN LIMCH1 LDLRAD1 LAMTOR2 KXD1 LCORL LIMD2 KMT2B KRT13 LGALS2 KRTAP5-6 LIMK1 KRT78 LIF LCMT2 KRT6B KRTAP5-1 LCTL LCLAT1 KRTAP5-4 LGALS9 KMT2C KRT79 LILRB3 KRT4 LEPROT KRT34 LAMTOR3 LHX5 LGALSL LEF1 LBP LENG9 KRT20 KMT5B
Column: 41419_2024_6896_MOESM6_ESM.pdf-44-KLRC2

Genes (127): MBP MAGEA12 MEF2B MCUR1 MCRIP1 MBTPS1 MAT2B MED25 MAGEB16 MBOAT7 LZTFL1 MALL MBD5 MAD2L2 MARVELD3 MB21D2 LYSMD3 MAST4 MAGEA10 MAGEA11 MAGT1 MED13 MDN1 MDGA2 MCM10 MAP3K13 MAN2A1 MAPT MEI4 MCTS1 LZIC MECOM MAST1 MAP2K4 MAGEC2 MAPKAPK3 MAGEA4 MAOB MAP3K19 MBD3 MATN4 MCIDAS MED13L LYRM7 MAIP1 MAPRE3 MBD3L4 MAGEB1 MDM4 MAGEB18 LYPD5 MAGEL2 MAGEH1 MAML3 MEI1 LYPD3 MAPK1 MEIG1 MANSC1 MANEA MAPRE2 MAP2K5 MCCC2 MEF2A MC3R MAP3K12 MAPK8IP1 MAGI1 MAGEE1 MAMDC4 MAPK1IP1L MAPKAPK5 MARVELD2 MADCAM1 MAGEB2 MACO1 MAPK8 MED17 MDK MECP2 MBNL2 MACROD2 MAP3K8 MAN2C1 MAPK8IP2 MAP7 MBIP MBD2 MED22 MARF1 MED9 MAGOHB MAGEB10 LYPD6 LYPD4 MAGEC1 MAK MED7 MAML2 MAGEC3 MANF MCFD2 MCEMP1 MEF2D MACF1 MAD1L1 MAP3K1 MAT2A MC1R MCF2L2 MED21 MAGEB6 MCC MBLAC2 MAP6D1 MBTPS2 MEGF9 MAPK9 MATN1 MAF LZTS2 MAPK3 MAGI3 MAT1A MAPK8IP3 MCU MAP2K2
Column: 41419_2024_6896_MOESM6_ESM.pdf-48-LYG2

Genes (110): MT1E MROH5 MTCH1 MSX2 MYH6 MRPS18A MYLIP MSANTD4 MTFR2 MRPL49 MUSK MT1X MRPS18B MTHFR MTURN MTG2 MTFMT MTSS1 MTUS1 MTHFD2 MRPS15 MYDGF MTPN MYBPC2 MSTO1 MTNR1B MYL3 MTERF3 MS4A14 MUL1 MSL2 MYCBP2 MYF6 MRPL53 MUC5AC MSS51 MYADML2 MS4A8 MX2 MRPL44 MTMR9 MYBPH MUC12 MSC MXD3 MYCN MTO1 MTM1 KGD4 MT1F MYH10 MSH2 MSRA MYH16 MSH3 MT2A IRAG1 MRPL17 MSMB MYO5B MYCT1 MYB MSN MRPS14 MTHFS MRTFB MRPL58 MYBL2 MYL7 MSANTD1 MRPS18C MYBPHL MRGPRD MRPL50 MUTYH MUC5B MYNN MXI1 MTREX MTMR12 MTFR1L MYO18A MYO19 MYBPC3 MTERF4 MRPS12 MT1HL1 MYLK2 MROH9 MRPL52 MYCBPAP MYH3 MTHFD1 MYLK MROH6 MXRA8 MRPL38 MTF1 MRGPRX3 MRPL30 MRPL40 MTG1 MSMP MSH5 MTAP MTCP1 MRPL45 MTMR6 MRPL12 MS4A2
Column: 41419_2024_6896_MOESM6_ESM.pdf-51-MRGBP

Genes (118): NAT16 NAF1 NDUFB6 NDOR1 NFIB NDUFAF8 NAA40 NBPF1 NAMPT NIPAL1 NEK4 NEK7 NDRG2 NAGPA NEMP2 NAA30 NCAPG NARF NEK6 NAPA NDUFS8 NCAM2 NDRG1 NAIF1 NCOA7 NAA50 NDFIP2 NBEA MZB1 NBAS NFKB2 NCOA4 NFU1 NFX1 NABP1 NAPEPLD NARS2 NEK2 NDUFAF3 NDRG4 NFKB1 NKTR NKAIN4 NCR3LG1 NFXL1 NADSYN1 NBL1 NCK1 NFAT5 NDUFS4 NKAPD1 NEK11 NECTIN3 NCKAP5 NCKAP5L NELFB NBPF3 NEUROD2 MYO9A NAA10 NEBL NATD1 MZT2B NIPAL4 NCKIPSD MYOG NCOA3 NCOA1 NAA35 MYORG NCLN NADK2 NCF4 NAPSA NFE2L3 NKIRAS1 NIPAL3 NDUFS1 NDC80 NCAPH NFIA NBPF8 NEIL3 MYPOP NDFIP1 NFATC3 NEK1 NBR1 NEDD9 NIPBL NACC1 NFE2L1 NAT8 NEO1 NEUROD4 NAV3 NANOG MYOM3 NECAP2 NHSL2 MZF1 NDUFA10 MYPN MZT2A NUCLEOLIN NBEAL1 NFKBIZ NHEJ1 NDUFAF5 NAA38 NAT9 NEUROD1 NKX2-1 NIPSNAP1 NES NCOR1 NCOA2 NCKAP1
Column: 41419_2024_6896_MOESM6_ESM.pdf-52-MYO6

Genes (119): NPEPL1 NOS1AP NMD3 NUDT9 NPIPA9 NTNG2 NT5DC4 NPW NPIPB13 NTM NPIPB12 NTRK1 NPAS2 NPLOC4 NPFFR2 NUDT5 NRSN2 NPM3 NKX2-8 NPIPB11 NUDT7 NUBP2 NPHP3 NRBP2 NNT NPIPB3 NUDT4 NSA2 NOP56 NRSN1 NMU NOL12 NPTX2 NTN5 NME3 NOP2 NTF4 NTNG1 NUBP1 NLRP14 NR2E3 NPFFR1 NTN4 NUDT17 NKX3-2 NPFF NOP14 NPIPB6 NSL1 NOP9 NSUN4 NUDT11 NUTF2 NMNAT1 NMT2 NT5DC1 NOD2 NXT1 NOSTRIN NUDT1 NUS1 NYNRIN OASL NUDT12 NSD1 NRG4 NXNL2 NME1 NUCB2 NLGN3 NPC1 NOTCH1 NRN1 NUP214 NRXN3 NPIPB9 NPIPA1 NME2 NPR3 NME8 NOC4L NUMB NRAS NLGN2 NSUN5 NPAT NUP98 NR3C2 NPY4R2 NPIPB4 NUCKS1 NPIPB5 NLGN4X NOTUM NME4 NUMBL NSUN6 NOX1 NUBPL NUP133 NKX2-5 NR1I2 NRXN2 NUP210L NUP205 NRP1 NUPR1 NXF3 NUFIP1 NPNT NPIPA7 NOA1 NUP153 NUF2 NRIP1 NPM1 NUP160 NKX6-3 NYAP2
Column: 41419_2024_6896_MOESM6_ESM.pdf-53-NKX2-2

Genes (106): OR8H2 OPTN OGFOD2 OPN1SW PADI3 P3H3 ORMDL1 ORM2 OPTC ORC1 OR8U3 OR2H1 PABPC1L OR5D13 P3H4 OTUD7A OR2B6 PAIP1 ODF2L OR13A1 OR13J1 OCLN OPRD1 OXLD1 OTOA OCIAD2 CIMAP1C OGDH OSCP1 OPA1 OR6S1 ORC4 OR5C1 PAFAH2 ORC6 OPN1MW2 OR5W2 OTUD7B PAEP OSCAR OTOG OTX2 CIMAP1B OPN1MW3 OPHN1 OPA3 OR5F1 OTP OSBPL1A OR5H6 PACSIN2 OR1J1 ONECUT3 OR4C6 ORM1 OR2K2 OR4D1 OR2H2 OCM OIT3 P2RX6 OR10X1 OR8K3 OPCML OR5A1 OVCA2 OR5AL1 OR4N4 OIP5 OR11H7 OVGP1 OSBP OVOL1 OTOGL P3H1 OR7G2 OR4C16 OR2L8 OR4X1 OOSP4B ORAI3 OR10A6 OR52R1 OR11A1 PAGE5 OTOF OTUD1 OLFML2A PABPN1 OXSR1 OR4K2 PA2G4 OSBPL8 PAFAH1B1 ONECUT2 P4HA3 OTX1 PABPC4L OSR2 ODAPH OR5AP2 PAGE1 OXR1 P2RY8 P2RX5 OR4A47
Column: 41419_2024_6896_MOESM6_ESM.pdf-54-OBP2A

Genes (133): PBX4 PDE12 PANX2 PDS5B PARP4 PCBP4 PGK1 PGP PAQR5 PAIP2B PDPK1 PDIA2 PFKP PBLD PGAP3 PAM PBOV1 PDE7B PCDH19 PBK PDK4 PDGFB PEX7 PFN4 PGS1 PFDN2 PCDHGC3 PCM1 PGGT1B PDK2 PDCD6IP PCK1 PDAP1 PCBP1 PECR PCDHGC5 PGM2 PGLYRP3 PDZD2 PHAX PEG10 PEX10 PCNP PCDHAC2 PGA4 PCYOX1 PDP1 PDE2A PCSK4 PDLIM7 PEAK1 PDGFC PDSS2 PEX2 PDE4D PDZRN3 PAX9 PAXBP1 PCNX1 PAX1 PBX1 PGPEP1 PDGFD PEG3 PARP15 PDPN PFKFB3 PAX3 PCED1A PANO1 PEX11A PCMT1 PANX3 PGAM1 PHETA1 PAXX PEX5 PEX12 PARPBP PBXIP1 PFKFB1 PDE6C PEX5L PGLYRP2 PEX3 PGAM2 PCGF5 PCDHAC1 PATJ PCMTD2 PCSK1 PAM16 PEX19 PCCA PDCD5 PFDN6 PEPD PCK2 PAQR4 PAQR7 PARD3B PCBP3 PDZD7 PANK3 PDCD2L PCDH11Y PER3 PHACTR2 PCDH17 PDZD8 PGRMC1 PGRMC2 PCSK5 PARS2 PATZ1 PGAP1 PF4V1 PER2 PELI2 PFDN4 PAQR6 PDCL PDCD4 PGGHG PBRM1 PCLAF PCNX2 PCDH12 PCDH1 PDGFRL PANK1 PARP6 PDZK1
Column: 41419_2024_6896_MOESM6_ESM.pdf-55-PAIP2

Genes (142): PLK1 PLEKHA3 PIAS1 PHOSPHO2 PLCB1 POLD4 PKD2 PLEKHG4 PHKB PIH1D2 PIK3R4 PLAUR PLVAP PITPNA PMS1 PHLDB2 PLP2 PLA2G4B PLCL2 PIM2 PLPP1 PIK3R2 PNLIP PIEZO2 PIK3R3 PHYHIP PKP3 POLG2 PHF3 PHLPP1 PIK3R6 PNMA1 PODXL PIK3C2B PLG PLEKHS1 PIGH PINK1 PKP4 POC5 PIGZ PLCL1 PLTP PJA2 POLM PLIN3 PIGV PICALM POFUT2 PLIN5 PNRC2 POLDIP3 POLK POLA1 PNPLA8 PLAC1 PLPPR3 POLQ PLEKHO1 PLEKHA7 PHYHIPL PIK3CB PISD PLIN2 PLA2G2F PNKP PIP5KL1 PKD2L2 PHYH PI3 PKD1L3 PLRG1 PKN2 PIGY PIK3R1 PLEKHM3 PIGL PIGU PIGO POC1A POC1B PIK3C2A PLS1 PIMREG PIK3C3 PIKFYVE PLCXD1 PIGP PNPLA4 PMFBP1 PNMA5 PITX2 PIDD1 PM20D2 POLR1E PNKD PKLR PLCB2 PHOX2B POLE3 PIF1 PLEKHF1 PKHD1 PODNL1 PJA1 PLPP5 PLA2G4E PLA2G12A PLEKHN1 PLXNB3 PLXNA2 PKMYT1 PHKG1 PLAA POLD1 PHLDA2 PHF2 PNMA2 POLR1D PMM1 PIK3CA PMAIP1 PJVK PITPNC1 PIGK PLEKHB2 PHKG2 PLSCR5 PLXNA4 PLEKHG4B PLEKHF2 POLR1B PHF21A PIM1 PLPBP PLA2G2A PLPP3 PITX1 PLB1 PLOD2 PLA2G6 PHTF1
Column: 41419_2024_6896_MOESM6_ESM.pdf-56-PHEX-AS1

Genes (130): PPP1R35 PRR20C PPFIBP1 PPP1R27 PRKD1 POLR2H SAXO4 PRPF8 PPP1R21 PPARA PRKAA1 PPFIBP2 PPM1N POM121L2 PRICKLE2 PPP2R5C PPP4R3B PPEF2 PRR20B PRPF6 PRKG2 PRRT2 PRKCZ PRDM16 PRICKLE4 PROP1 PPP2R3B PRR20D PPEF1 PRCP PRH2 PPP1R18 POP7 PRC1 PRAC1 PPP4R3C PPAN PRAG1 PRAME PRRC1 PPP2R3A POPDC3 PPM1J PRDM6 PPM1D PPP1R14B POLR2G PRRG4 PPIAP40 SLC66A3 POLR3G PRDM2 PRPF18 POLR2J PPP1CB PRDM12 PPP1R12B PRAC2 PREPL PROSER3 POLR2J3 PPFIA1 PPP2R5A PPP1R16B POMK PPARG PRAMEF17 PPP1R13B PPP2R2C PPOX PRR20A PRR4 PRR15L PPIF PROCA1 PPIH POLR2B PRKAR2A SLC66A1 PQBP1 PRR11 PRPF4 PPP1R8 PRR19 POU5F1B PRLH PPP6C PRR14L PPP1R3D PPP2R2A POLR2C PPP1R11 PPP1R1A PRMT9 POP5 PRG4 PRKX PRSS23 PRKAA2 PRR23B PRELID3A PPM1A PRELID2 POU2AF1 PPP2CA PRRC2B PPP1R15B PRMT5 PRKCG POLR3E PRKN PPP2CB PRPSAP2 PRAM1 PPIB PRG2 PRKRIP1 PPM1M PON2 PREX1 PRKAR1A PRRG1 PPP4C PRICKLE3 PPT1 PRDX3 PRPF38A PRDM8 PRKCE POU3F2
Column: 41419_2024_6896_MOESM6_ESM.pdf-57-POLR2A

Genes (124): RAB14 RAB4B RAB11FIP2 PYCARD RAB11A PSMD4 PTK6 PSENEN PYCR1 PRXL2C RAB3GAP2 PRSS41 QPCTL PTGES PTPRM QRFPR RAB40AL PUM1 PTTG1 PSKH1 PRSS54 PTBP3 PSMC5 PURA PTPN2 RAB40A PTPN13 PXMP2 PSMA1 RAB5B RAB5C PRXL2A RAB5IF PTGER1 PTPN11 RAB1B PTGR1 RABGAP1L PTAR1 PSMA4 QTRT1 PTPRN2 RAB11FIP5 RAB18 PSG6 PTPRB R3HDML PSMB4 PRSS50 PTPN3 PSMB7 PTX3 PSG1 PSMG3 R3HDM4 PYROXD1 PSMD14 PSIP1 PTK2 QSOX1 PSMD5 PSEN1 PRSS53 PRX PSME2 RAB11FIP1 RAB33B RABEP2 PTPRG PTPRK PTEN PSMA5 RAB4A RAB3GAP1 RAB8B RAB26 PTRH2 RAB17 PTGER2 PURB PSORS1C2 RAB21 RABGAP1 PTGR2 PTPRA PUM2 RAB27B PSG7 PTPRCAP PTPRH PTPN4 PXT1 RAB9A R3HCC1 PUS1 PTGDR2 RAB3IP PRUNE2 RAB3D PTHLH PTH1R PTPN9 RAB35 PRXL2B PTDSS2 PTPRN PTRHD1 PYGO2 PTH PTOV1 PSG2 PTCD1 PSMD13 PUSL1 PSAT1 PTGES3L RAB6B PYGB PYCR2 PYCR3 PRSS36 RAB6A PSMB3 PSRC1
Column: 41419_2024_6896_MOESM6_ESM.pdf-58-PRSS27

Genes (107): RARB RELL1 RAP2A RAPGEF6 RCAN2 RANBP2 RETREG2 RAPGEFL1 RBMXL1 RALGAPA1 RAVER2 RBM18 RBCK1 RBM7 RAPGEF1 RAD17 RELL2 RBM3 RABL2A RCAN1 RANGAP1 RAPGEF2 RCHY1 REM2 RCCD1 RERGL RCL1 RAN RBMS2 RAD51AP2 RAPH1 RAP1A REX1BD RBM43 RDM1 RAD23B RETSAT REPS2 RBSN RECK REEP4 RBMY1D RDH14 RBBP5 RETNLB RB1 RAD21 RBFOX3 RBM22 RAD52 RBPJL RBL2 RAC3 RAD51 RANBP1 RBP1 RASL10B RAD54L RAD51AP1 RCBTB2 RAD21L1 REG3A RAMP2 RASEF RAD50 RELT RC3H2 RBM27 RAD54B RBBP9 RASAL2 RBM6 RCC2 RAI2 RDH11 RCOR2 RECQL4 RAPGEF4 RALBP1 RBM38 RCOR1 RERE RAMP3 RAD9A RCN3 RDX RCC1 RBMY1B RARRES2 RAPSN REC8 RABL3 RAG1 REEP5 RAPGEF5 RALB RBM47 REST RANBP6 RAP1GDS1 RBMY1A1 RDH16 RBM23 RANGRF RET REC114 RCBTB1
Column: 41419_2024_6896_MOESM6_ESM.pdf-59-RABGAP1L

Genes (106): RPS6KA2 SATB1 RRM2B RTL6 SAA2 SCARB2 RPS6KL1 RSPH3 SAMD1 RSPH10B SCNM1 RSL24D1 SCNN1D DDI2 SAV1 S1PR1 SCOC RPSA SBDS SBNO2 SAP30L RSPO4 RUNDC3B RUNDC1 SCGB1A1 SARS2 SAP25 RTP5 SCAND1 SALL4 SAMD8 RSL1D1 SCRIB RXRA RRAGA SALL1 SARNP RPS6KA4 SCGB1D2 S100A16 RSBN1 SAGE1 SBF2 SASH1 RSRP1 SAG SCO2 SAMM50 SCAMP1 SAPCD2 SATB2 RPS6KB2 SCP2 SCGB2A2 RTL1 SC5D SCN4B SCD5 S100A5 RTP1 RPS6KA5 RYR2 SCN4A SARAF SAA4 RSPH10B2 RTN4R RTL9 RTN4 SAC3D1 SCART1 SCAMP2 SAMD15 S100A7 RRM2 S100A13 SAPCD1 SBSN SAA1 RUNX2 RTBDN RSPH6A S100A6 RSKR RRAS SAAL1 RUFY4 RUNX1 SBK2 SCFD2 S100A11 RUNX1T1 SCAPER RPS6KA6 SCAF8 RRP12 SAMD5 SCAF11 RTKN2 RPUSD3 RSF1 SCFD1 S1PR2 SCAMP4 RRAGD RYBP
Column: 41419_2024_6896_MOESM6_ESM.pdf-65-RPS27AP13

Genes (129): SEMA3C SIRT7 SGO1 SFR1 SFT2D2 SHANK2 SFSWAP SET SERF1B SHROOM4 SHCBP1L SEPHS2 SEC14L3 SGMS1 SESTD1 SEC24B SEC31B SF3B2 SERBP1 SECISBP2L SERPINB4 SERPINH1 SH3GL3 SERINC1 SF3B4 SHROOM3 SETX SHISA5 SGMS2 SDHB SH3RF1 SGK1 SIK3 SEMA7A SETD2 SH3D19 SHPRH SEMA4B SHC1 SFXN1 SERTM1 SHISAL1 SIPA1L1 SH3YL1 SIK2 SEC62 SH3BGRL3 SIN3A SH3TC2 SHLD2 SEPSECS SH3BP4 SIX2 SGSM1 SETBP1 SHOC2 SELENOM SCX SGCB SFI1 SETD4 SDR42E2 SEL1L SHOX SIRT5 SHISA4 SHISA7 SH2D4A SHISA6 SEMA3G SERPINE1 SEM1 SH3BGRL2 SGSM3 SH3GL2 SFTPA1 SESN1 SIRPD SDE2 SEC61A2 SERP2 SGPP2 SHISA9 SERPINI1 SERTAD4 SEC24C SH2D1B SEMA5A SHE SETD3 SDR9C7 SERF2 MNMIP1 SHOX2 SIAE SERPINB2 SIRT1 SGTB SH2D2A SF3A1 SEC14L1 SERPINA3 SERTAD2 SEMA3A SEMA6D SHMT1 SHARPIN SEC31A SELENOP SDHD SI SH3BP5 SIM2 SIRT3 SENP8 SHCBP1 SHANK3 SF1 SIGLECL1 SGCZ SERPINB3 SH2D6 SFRP5 SDHC SH3GLB1 SGSH SFT2D3 SFXN2 SERPINF1
Column: 41419_2024_6896_MOESM6_ESM.pdf-66-SCRN3

Genes (140): SLC7A5 SLC25A42 SLC35A3 SLC10A7 SLC45A4 SLC40A1 SLITRK2 SLC28A1 SLC2A6 SLC25A37 SLC12A8 SLC13A1 SLC30A1 SLC31A2 SLC10A5 SLC22A13 SLC34A2 SLAMF9 SLC30A4 SLC17A5 SLC6A7 SLC50A1 SLC5A5 SLC39A11 SLC35G4 SKI SLC25A4 SLC25A39 SLC25A24 SLC10A6 SLC35H1 SLC22A24 SLC44A2 SLC24A5 SLC9C2 SLC52A2 SLC22A4 SLC6A19 SLC8A2 SLC39A8 SKIDA1 SKIC2 SLC9A6 SLC25A51 SLC5A8 SLC16A8 SLC5A6 SLC2A9 SLC4A4 SLC5A12 SLC35A4 SLC12A2 SLC1A1 SLC35G3 SLCO5A1 SLC19A1 SLC22A11 SLC4A3 SLC25A19 SLC25A46 SLC49A4 SLC25A23 SLC25A30 SKP2 SLC10A2 SLIT1 SLCO2A1 SLC20A1 SLC6A13 SLC44A3 SLC24A1 SLC20A2 SLC3A1 NHERF2 SLC26A8 SLC44A4 SLC6A17 SLC38A7 SLC22A2 SLC43A3 SKA1 SLC26A5 SLC6A14 SLAIN2 SLC52A3 SKAP2 SIX5 SLC12A9 SLC46A1 SLC12A6 SLC22A12 SLC35F5 SLC22A31 SKP1 SLC13A4 SLC35F1 SLC17A9 SLC39A5 SKA3 SLC1A5 SLC25A31 SLC35D2 SLC9A5 SLC44A1 SLC22A6 SLC25A25 SLC25A2 SLC35A5 SLC16A12 SLC25A22 SLC25A13 SLC41A1 SLC27A2 SLC35B4 SLC25A35 SLC47A1 SLC30A9 SLC16A9 SLC22A23 SLC39A9 SLC12A5 SLC12A7 SLC35G5 SLC26A6 SLC52A1 SLC18A3 SLC16A4 SLCO4C1 SLC25A48 SLC11A1 SLC4A8 SLC12A4 SLC35F3 SLC5A1 SLC38A5 SLC22A1 SLC7A9 SLC5A10 SLC6A5 SLC2A13
Column: 41419_2024_6896_MOESM6_ESM.pdf-67-SIX3-AS1

Genes (120): SPATA20 SRSF8 SRRM5 SPDYE8 STARD3NL SPRR3 SPSB2 SPATA6 SRP54 SPTLC2 SRPK3 SPRYD7 SSX1 STN1 SPRYD3 SPRED3 MISFA SPRY2 STK31 SPATA9 SPOPL STK36 STK24 STON1 STAR SPDYE1 ST8SIA4 STARD13 STS STIL SRP19 STK32B STBD1 SPTBN5 SPC24 STMP1 SPPL2B STX17 STRADA STPG4 SPRR2E SSMEM1 ST13 SRR STAM2 ST7 ST3GAL5 SPATA21 SPNS1 STX1A SPRED2 SRA1 SS18L2 SRBD1 SPG11 STEAP3 SRMS STX3 SSC4D SPIN1 SPEN SRPX2 SPTBN1 SPDEF STRA6 SPDYE5 STRN3 STX7 SPTLC1 STARD8 STX4 STRC SRP72 STOM STX16 SPON2 SRD5A2 STX12 SPDYA SPATA7 SPATC1L STMND1 SRM SPTAN1 STAC3 SPTLC3 SPATA31A5 SPC25 SPOCD1 SSBP4 SPTY2D1 STAG2 SPHK1 SSTR1 SRGAP2B STXBP1 SPNS3 STX10 SPIRE1 STRIP2 STPG2 SRPX STAM STAG1 STRN SPRR2B ST3GAL3 SPATA31C2 STRBP SRFBP1 STAT5B SRSF2 STAT2 SRC SRCIN1 SPRN SPRR2D SPEG STK32C STPG1
Column: 41419_2024_6896_MOESM6_ESM.pdf-70-SPATA18

Genes (127): FASTKD4 SUFU TBC1D21 TAAR1 TAS2R14 TAF3 SYNPO2 TANGO6 SYCE1L SULF2 TCN1 SYNRG TCIRG1 TEAD3 TAX1BP3 TCF3 TEKT5 TBC1D15 TATDN1 TBC1D31 TCN2 SYNE1 DYNLT2B TAGLN2 TCF7L2 TBX10 SYCP2L SYT11 TEAD1 SULT1B1 TCAIM DYNLT2 TDP2 TBC1D8B TARBP2 TEF TACC1 TERB1 TBX15 SYNGR4 TAF2 TCF20 TBC1D12 TBR1 TCTA TELO2 SULT1C4 SYNM TCEAL8 TBX19 TAPT1 TAGLN3 TBC1D14 TENT4B SULT1A1 SYCE3 TACC3 TACR1 TAF10 TBCCD1 SUZ12 TBXA2R SUN3 STYK1 SUPT16H TAOK3 TAB3 TAS2R19 TAS2R42 SWAP70 TANC1 SYDE2 SUPT6H SUGT1 TBC1D5 TAC3 SYTL1 TACC2 SV2C SUGCT TCEAL1 TCP11L1 SUMO4 SYF2 TARBP1 SWT1 TADA2B TBL1X TERF2 SYNE2 SYT9 SUCLA2 TBC1D1 TEDC2 TCF4 TCTN3 SYCP1 TAF1B TECPR2 TEAD4 TCP11L2 TBC1D19 SULT1A3 SYT3 TEKT4 TAS2R20 TDO2 TAX1BP1 SYCE2 TCAF1 TAL2 SUCLG1 TCF19 SULT2B1 TBC1D7 TCHHL1 TBC1D3L SYPL1 SYT5 TEK TCERG1 SYNJ2BP TEPSIN TBC1D13 TDRD7 SYN3 STYXL1
Column: 41419_2024_6896_MOESM6_ESM.pdf-71-STXBP3

Genes (137): TINF2 THAP10 TMEM175 TMEM114 TFAP2E TM6SF1 SPMAP2 THSD7B TMEFF1 TMED10 TGOLN2 TGS1 TMEM18 THAP9 TFAM PEDS1 TICAM1 TFPI2 TMEM167B SPMIP11 TMEM186 TGM3 TEX53 TMEM242 TMEM233 TMEM25 TLN2 TMC3 TMEM192 TF TMEM138 THUMPD1 TFDP1 TMBIM1 TMEM171 THTPA TINCR TMEM232 TMEM190 THAP5 TH TLCD1 SPMAP2L TFPT TET2 TLL2 TMEM106B TMEM184C TIGD1 TMCC3 TMEM183A THAP1 TLX2 TMA7 TMEM135 TGM4 TMEM132A TEX44 TMEM109 TK1 TMC8 TGFBR3 TGFBR2 TMEM176B TGDS THNSL1 TFF1 TMEM151B TMEM14A TICRR TLE6 TGFA TMED7 TIMP1 TJP1 TMEM184A TMEM165 TM4SF18 THEM6 TMEM174 TM7SF3 TMEM245 PGAP4 SLC35D4 TIMP3 CATSPERQ TIMM21 TMED3 TINAG TMEM219 TMEM200A TEX9 TLN1 TMEM125 TMEM252 TMC2 TEX29 TMEM145 TFAP2A TMEM234 TM4SF19 TIGD6 TMEM158 TMED5 TM9SF2 TMEM220 TIMM10B THBS3 TMEM204 TLL1 TMEM239 TMEM214 TLCD2 THSD7A TLR3 TEX19 TMEM225 TMED8 TFEC TMEM150C TIRAP TFAP2D TLR4 TMEM127 TJP2 MYO18A TEX101 TLX1 THRA TMEM170A TMEM140 TEX28 TMEM131L TIMELESS THRB THOC6 TEX14
Column: 41419_2024_6896_MOESM6_ESM.pdf-72-TESK2

Genes (123): TMIGD1 TNNT1 TNFRSF18 TNRC6C TNFSF13 TPTE TOP2A TNS1 TRAF6 TMPRSS6 TMEM42 TNS3 TMEM40 TMOD3 TPSD1 TPH2 TNFRSF10A TRHDE TRIM10 TP53TG3B TRAPPC12 TMPRSS13 TNFSF13B TP53TG3F TPD52L2 TMEM82 TMEM45A TNIP2 TRIM2 TRIM13 TMEM74B TMEM35B TNKS2 TMEM269 TRIM4 TOM1L2 TRIM44 TP53I13 TPST2 TRIM32 TRAF5 TP53TG3E TPR TOB2 TNK1 TMEM79 TMEM63C TRIM15 TMOD2 TRAPPC3L TREX1 TMTC2 TMEM86B TRIM36 TRAPPC1 TPBGL TNFRSF25 TMSB10 TMLHE TP53TG3C TRIM46 TOX3 TMPRSS11F TRIM21 TNFRSF19 TP53INP2 TRIB3 TMEM44 TONSL TRAIP TMTC3 TMEM37 TPRA1 TOMM6 TRIM23 TMTC1 TOM1L1 TMEM38B TMEM47 TPX2 TRAPPC5 TNIP1 TMEM74 TMPRSS9 TRAPPC8 IFT54 TOLLIP TNFRSF13C TPRG1L TRAM1L1 TMX1 TMEM59 TNXB TNFRSF6B TMEM8B TOR1B TREM1 TNFRSF21 TNFRSF12A TOMM20 TPSB2 TNFSF14 TMEM271 TOR1AIP1 TOX4 TPTE2 TPMT TMEM81 TRAK2 TNFAIP2 TNIP3 TRIM26 TRIM11 TRAF7 TPSG1 TMUB1 TOMM20L TOGARAM2 TRA2A TOPORS TMPPE TRABD TNN
Column: 41419_2024_6896_MOESM6_ESM.pdf-73-TMEM262

Genes (114): TSSK2 UBAP2 TRIM72 TSTD2 TRMT61B TUBB3 TRRAP TUBGCP6 TSC22D1 UBE2T TTC5 TRPM7 UBE2D3 UBE2C TVP23C TRPV3 TSR2 TTC39C TSACC TXLNA TSPYL2 TTLL9 UBE2S TUBB8 TRPM3 TTC7B TTLL3 TRMO TWF2 TRIML2 SKIC3 TSN UBE2B TRMT2B TRNP1 TRIP12 TRIQK TXNDC16 TUBB2B TXNL1 TWIST2 TRMU TRIM73 TTC6 TSPO TYW2 TXNIP TTLL11 TTC1 TTI2 TXNDC15 TRIP11 TSHZ1 TSPYL1 TRIM66 TTC28 TTK UBE2QL1 TTC33 TRPM8 UBE2R2 TTLL13 TRIP13 TRMT1L TULP1 TXNDC17 TUBA1C TSEN15 TYW3 TROAP TSPAN7 TSPAN32 TTYH1 TSPAN12 TUNAR TTC9 UBAP1L TRIM74 TTC24 TRIM65 TSKU TSPAN18 TTLL5 TSPAN14 TTF1 TTLL4 TRPA1 TSEN54 TUB U2AF1L4 TSPAN17 U2AF1 TTC12 TSNAX UBAP1 TSG101 TSPYL4 TRMT5 TTC27 UBB TRIP4 TUBB6 TUSC1 TSPAN16 TTC39B TTC19 TUBA8 GFUS TTC9B TUBGCP3 TRUB2 TRMT1 TYMP TTC4
Column: 41419_2024_6896_MOESM6_ESM.pdf-74-TRIM60P9Y

Genes (120): USP29 USP33 UBL4B USP53 UTP3 UCN USH1C USP17L21 USF3 USP35 UGT2B7 VEZF1 UPB1 UNC5B UBQLNL UQCC2 UBTD1 USP30 USP12 UROC1 UNC45A USP46 UPK3B UXS1 UFL1 USP51 UTP14C USP17L27 UQCRC2 UBN1 VCPIP1 USP17L22 USP17L24 USP24 UBR1 UBR7 USP17L25 UGT2A3 UTP20 USP17L18 USP38 USP17L30 VANGL1 UBR2 USF2 USB1 USP10 UNC13D UHRF1 ULBP1 USP19 UFSP2 USP17L20 USP17L29 VAMP1 UBE4B UBE4A BLTP3B UGT3A1 VGF UCHL1 VAMP3 UVRAG ULK1 UNC119B UTP23 USP27X UCK2 UCK1 USP34 UBQLN1 VCX3A USP21 USP17L13 ULK3 UGT1A10 USP17L12 UPP1 UPF2 UPRT USP17L28 UTRN VCP USP17L26 VAX1 UBQLN2 UPK2 USP17L19 VENTX USP26 USP37 UBIAD1 VAV2 USP17L11 UTP25 UCHL5 UBTD2 USP8 UBXN2B VAV3 USP17L5 UPF1 UPK1A VIL1 UFM1 USO1 UCN2 VCX UTP18 UNC13B UNC119 UMAD1 VAPB UEVLD USH2A USP17L17 URI1 USF1 UBXN10 UBR3
Column: 41419_2024_6896_MOESM6_ESM.pdf-75-UBE3C

Genes (119): XIAP WAPL WDR11 WFDC8 VPS35L WWTR1 YIF1B VTI1A WDR25 XPA YJEFN3 WDR27 WWP2 VPS13A WFDC11 WDR49 VPS11 WT1 YARS1 XRCC6 XRN2 WIPF3 YPEL5 YKT6 XPR1 YTHDF3 WASF2 VPS50 WDR72 WNT3 WDR3 WFDC10B WNT9B WNT5A VRK3 VTA1 YIPF6 WASHC5 VTI1B WFDC3 VPS51 WSB1 WWP1 YES1 WBP1L VPS37D XPOT WDSUB1 WDR45 YLPM1 WBP4 VIRMA YME1L1 WIPF2 VPS35 VPS13D WNT7B VSIG8 VSIG4 WDFY3 WFDC5 WHRN VKORC1 WDR87 XRCC5 VWA8 WDR20 WDR7 WWOX VPS41 WDR48 XRCC3 WDR44 WNT10B DNAAF10 VSTM4 WDR35 WARS2 VPS26C YTHDC1 XAF1 VPS4B WDR31 WLS XYLB VSX2 XCL1 XRCC2 WASHC4 YEATS4 WASHC1 VMAC XPC VMP1 VWDE SKIC8 VPS13B VSIG10L YDJC XBP1 WWC2 WDR62 VWA5B2 WDR47 YBX3 VSX1 VWA3B VPS13C VWA3A WFDC6 WASL WNT16 VPS26A WAC VMO1 WDR97 VPS37C YWHAE WFDC13
Column: 41419_2024_6896_MOESM6_ESM.pdf-76-VIPAS39

Genes (108): ZKSCAN4 ZNF202 ZNF251 ZNF311 ZNF114 ZBP1 ZFP91 ZNF143 ZFP36L2 ZNF296 ZNF24 ZFR ZCWPW1 ZDHHC16 ZCRB1 ZMPSTE24 ZNF287 ZBTB4 ZFP30 ZC3H12C ZFHX3 ZNF253 ZBTB6 ZER1 ZIK1 ZC3H11B ZHX3 ZCCHC10 ZDHHC21 ZFYVE26 ZNF14 ZFAND1 ZNF214 ZNF260 ZNF189 ZNF263 ZCCHC14 ZNF23 ZNF106 ZBTB20 ZAP70 ZNF276 ZCCHC12 ZHX1 ZC3H3 ZFYVE9 ZFP64 ZBTB10 ZNF136 ZNF280A ZBTB16 ZNF230 ZNF273 ZNF317 SCAND3 ZMIZ2 ZCCHC18 ZC3H14 ZNF17 ZMYND12 ZMYND8 ZBTB41 ZGRF1 ZNF148 ZBTB21 ZBTB44 ZMYND11 TSLIG1 ZBTB33 ZGLP1 ZDHHC6 ZFHX4 ZNF155 ZIC2 ZNF2 ZBTB34 ZNF26 ZFP1 ZNF222 ZC2HC1C ZFAT ZFPM1 ZFP2 ZNF134 ZACN ZMAT2 ZIC5 ZNF304 ZNF117 ZEB1 ZC3H13 ZNF184 ZBTB5 ZDHHC19 ZNF181 ZNF18 ZAN ZC3H7B ZIC1 ZNF322 ZIC4 ZBTB7C ZNF28 ZFAND2A ZFP3 ZFYVE1 ZNF112 ZNF180
Column: 41419_2024_6896_MOESM6_ESM.pdf-77-Z82198_2

Genes (128): ZNF670 ZNF609 ZSWIM5 ZNF616 ZNF716 ZP1 ZNF555 ZPBP2 ZSCAN10 ZNF836 ZNF420 ZP3 ZNF385A ZNF830 ZNF444 ZNF428 ZNF669 ZNF682 ZNF513 ZNF549 ZNF347 ZNF583 ZNF341 ZNF765 ZNF805 ZNRF4 ZNF33B ZNF704 ZNF572 ZNF518B ZNF618 ZNF789 ZNF487 ZNF580 ZNFX1 ZNF462 ZNF726 ZNF880 ZNF697 ZNF718 ZNF692 ZNF480 ZNF689 ZNF564 ZNF396 ZNF582 ZNF684 ZNF367 ZSCAN2 ZNF816 ZNF429 ZNF426 ZNF649 ZNF573 ZNF614 ZNF644 ZNF568 ZNF619 ZNF576 ZNF337 ZNF627 ZNF543 ZNF80 ZNRF2 ZNF783 ZNF593 ZNF83 ZSCAN31 ZNF561 ZNF821 ZNF611 ZNF551 ZNF473 ZNF677 ZNF474 ZNF610 ZNF770 ZNF79 ZNF780A ZNF484 ZNF658 ZNF703 ZNHIT1 ZNF416 ZNF570 ZNF738 ZNF521 ZNRF3 ZNF510 ZNF592 ZRANB1 ZNF613 ZNF776 ZNF829 ZNF683 ZNF778 ZNF517 ZNF45 ZNF775 ZNF706 ZNF483 ZNF598 ZNF790 ZNF579 ZNF705A ZNF772 ZNF699 ZNF569 ZNF407 ZNF470 ZNF365 ZNF844 ZNF366 ZNF732 ZNF835 ZNF440 ZNF710 ZNF346 ZNF845 ZNF41 ZNF654 ZNF695 ZNF750 ZNF398 ZNF687 ZNF792 ZPLD1 ZNF595
Column: 41419_2024_6896_MOESM6_ESM.pdf-78-ZNF329

Paper: PMC11263707 (part 3 of 3)
